Paper: PMC10864589
Gene lists read by software from the paper's tables and supplementary files (Rummagene). Names were converted to human gene symbols, whatever the organism studied; row order is not kept.

Column: fneur-15-1347387.nxml-Table_3-Cytokines_pg_mL_M_IQR
Genes (7): FUT1, IL6, IL4, IL17A, IL10, IL2, IL5
